Gene lists read by software from the paper's tables and supplementary files (Rummagene). Names were converted to human gene symbols, whatever the organism studied; row order is not kept.

Genes (1181): AARS1 ABCA10 ABCA3 ABCA5 ABCA8 ABCF1 ABHD4 ACAA2 ACAT1 ACTB ADA ADAM15 ADAM9 ADAMTS4 ADD3 ADGRE5 ADGRL3 ADISSP ADM AFAP1 AFAP1L2 AGAP3 AGGF1 AGO1 AGTRAP AHNAK AHR AHSA1 AK5 AK6 AKAP12 AKAP13 AKIP1 AKR1B1 AKT1 ALAS1 ALDH1B1 ALDH3A2 ALKBH8 ALYREF AMFR AMMECR1 AMOTL1 AMOTL2 ANKRD11 ANKRD12 ANKRD18B ANO1 ANP32E ANXA1 ANXA2 ANXA4 ANXA6 ANXA7 AP1S1 AP2S1 APH1A APLP2 APOLD1 APP ARAP3 ARCN1 ARF4 ARF6 ARHGAP21 ARHGAP26 ARHGAP5 ARHGEF11 ARHGEF12 ARHGEF2 ARIH2 ARL1 ARL2 ARL4C ARMCX5 ARPC1A ARPC1B ARRB2 ARRDC3 ARSA ASNS ASPH ATF3 ATG12 ATG13 ATL3 ATP13A3 ATP1B1 ATP2C1 ATP5ME ATP5MK ATP5PD ATP6V0E2 ATP6V1E1 ATP6V1H ATRAID ATXN2L AURKA AXL B4GALT3 B4GALT6 BACH1 BAG2 BARX2 BAX BBS2 BCAR1 BCAS4 BCKDHB BCL2L13 BCLAF1 BDP1 BFSP1 BHLHE40 BHLHE41 BIN1 BIRC2 BLM BMPR1A BRCA2 BRD8 BRD9 BRI3 BSG BTBD10 BTF3 BTN2A2 C11orf58 C12orf75 C19orf25 C19orf53 C1QBP C5orf15 CA11 CACNG6 CALB2 CAMK2D CAMLG CAPG CAPN1 CAPN2 CAPRIN2 CARD16 CARD6 CARMIL1 CASP4 CASP8 CAV1 CAV2 CBFB CCDC112 CCDC136 CCDC14 CCDC15 CCDC68 CCDC71L CCDC88A CCDC90B CCNB1 CCP110 CCT3 CCT5 CCT8 CD109 CD276 CD44 CD9 CDC42EP3 CDK11B CDK17 CDK6 CDKN1A CEBPD CEBPZOS CENPF CEP78 CFAP68 CFL2 CGAS CHAF1A CHD1 CHD4 CHD5 CHD7 CHD9 CHEK1 CHEK2 CHST7 CIAO2B CITED2 CKAP2 CLCN3 CLCN5 CLDN1 CLEC2B CLIC4 CLIP1 CLNS1A CLPTM1 CLSTN1 CLTB CMBL CMIP CMTM6 CMTR2 CNBP CNOT7 COG5 COL13A1 COL1A2 COL27A1 COL6A3 COLGALT2 COMMD2 COMT COPB1 COPRS COPS7A CORO1B CORO2B COTL1 COX7C COXFA4L3 CPAP CPEB4 CPT1A CREB3L2 CREB5 CRIP2 CRISPLD2 CRLF1 CRTAP CSF1 CSF3 CSTB CSTF3 CTBS CTCF CTF1 CTH CTNNBIP1 CTNNBL1 CTNND1 CTSA CTSD CTSH CTSZ CTTN CTXN1 CWC27 CXADR CXCL1 CXCL2 CXCL5 CXCL8 CYB561 CYB5B CYP1B1 DBN1 DDAH1 DDIT3 DDR2 DDX19A DDX46 DDX60L DELE1 DENND5A DENND5B DEPDC1B DEPP1 DERA DHCR7 DHFR DHRS3 DHX29 DIAPH3 DKC1 DLG1 DNAJA2 DNAJA4 DNAJB6 DNAJB9 DNAJC18 DNAJC7 DNMBP DNTTIP1 DOCK11 DOHH DOP1B DPF2 DPY19L1 DPY30 DPYD DPYSL5 DROSHA DSTN DTL DUSP1 DUSP3 DUSP5 DUSP7 DYNC2I1 DZIP3 E2F4 ECE1 ECM1 EEA1 EED EEF1A2 EEF1D EFNA5 EGFR EHD1 EHF EHMT2 EI24 EIF2AK2 EIF2S3 EIF3F EIF3M EIF4A2 EIF4A3 EIF4E EIF4G2 EIF4H EIF5A EIF5AL1 ELF3 ELF4 ELK3 ELOVL1 ELOVL6 EML1 EML4 EMP1 ENTPD6 EOMES EPB41L1 EPHA2 EPS15 EPS8 ERCC1 ERF ERI1 ERP44 ESYT2 ETNK1 ETS1 EXOC3 F2R FADS1 FADS2 FAM114A1 FAM13B FAM171A1 FAM53C FAM89B FARSA FAT1 FBL FBLIM1 FCHSD2 FERMT1 FEZ1 FEZ2 FGD6 FGF2 FGFR1 FGFR1OP2 FHL1 FKBP10 FKBP14 FLNA FLNB FNBP1L FNDC5 FOSL1 FOSL2 FOXC1 FOXK2 FOXN3 FOXRED2 FRMD6 FRMD8 FSCN1 FSD1 FYRD1 FYTTD1 FZD4 G3BP1 GABARAPL2 GABRD GALNT6 GARS1 GAS1 GASK1B GATAD2B GBE1 GBX2 GDF11 GEMIN5 GET1 GET3 GFUS GIT1 GLTP GNA12 GNAS GNB2 GNE GNG5 GOLGA2 GOLGA3 GOLT1B GPAT3 GPATCH4 GPC1 GPI GPRC5C GRAMD1B GRINA GRIP2 GSAP GSN GTPBP2 GYG1 H1-4 H2AC14 H2BC7 H4C3 H4C8 HACD1 HBEGF HCN1 HDAC1 HDAC10 HDAC3 HDAC9 HERC5 HERPUD1 HERPUD2 HES1 HEXB HIPK3 HK1 HK2 HKDC1 HMGCR HMGN1 HMGXB3 HMMR HMOX1 HNRNPA0 HNRNPA1 HNRNPAB HOXB2 HOXB7 HOXB8 HOXB9 HPCAL1 HPS5 HSD17B7 HSD3B7 HSPA4 HSPA4L HSPA8 HSPB1 HSPH1 HTATIP2 IARS1 IBTK ID1 IDH1 IDH3B IFI16 IFIT3 IFITM2 IFNGR2 IFT22 IFT46 IFT57 IGF2BP2 IGF2BP3 IGFBP2 IGSF3 IK IKBIP IL11RA IL13RA1 IL1R1 IL1RAPL1 ILF3 INAFM2 INF2 INPP4B INSIG1 INTS1 IPO9 IQCB1 IQCE IQGAP1 IQGAP2 IQGAP3 IRF2BP2 IRX3 ISCU ISOC2 IST1 ITFG1 ITGA6 ITGB1 ITGB4 ITPRIP JAG1 JAG2 JMJD1C JUN KANK4 KAZN KCNK6 KCNMA1 KDELR1 KIF15 KIF22 KIF2A KIF3A KIFC3 KLF16 KLF2 KLF3 KLF6 KLHL15 KLK6 KLK7 KNOP1 KRAS KRCC1 KRT18 KRT8 KRT80 KTN1 LACTB2 LAMB1 LAMTOR1 LARP6 LARP7 LDB1 LDLR LGALS3 LHX1 LIFR LIG1 LIMA1 LIPA LMAN2 LMF2 LMNA LMNTD1 LONRF2 LPCAT1 LPIN1 LPXN LRFN1 LRP12 LRP8 LRPAP1 LRRC47 LTA4H LTB4R LTBP2 LY6E MACF1 MACROD1 MACROH2A1 MAD2L2 MAGED1 MAGOH MAP1A MAP1LC3B MAP2K1 MAP2K7 MAP7D3 MAPRE1 MAPRE2 MCM3 MCTP1 MED12L MED13L MED19 MED4 MEGF8 MEIS2 MEIS3 MELTF METRN METTL15 MEX3A MGST3 MICALL1 MICOS13 MIMS1 MITF MLXIPL MMP1 MOK MPC1 MPHOSPH8 MRFAP1L1 MRPL17 MRPL24 MRPL32 MRPL49 MRPL55 MRPL9 MRPS10 MRPS15 MRPS26 MRPS27 MRPS31 MSANTD4 MSH2 MSH3 MSH6 MSRB3 MT1A MT1E MT1M MT1X MT2A MTHFD2L MTIF3 MTMR2 MTREX MVP MYADM MYEOV MYL12A MYL12B MYL9 MYO1E MYPN N4BP1 NAT14 NAV3 NCAPH NCDN NCEH1 NCKAP1 NCSTN NDRG4 NDUFA10 NDUFA12 NDUFA13 NDUFB3 NDUFB7 NDUFS2 NDUFS6 NECTIN3 NEDD8 NEK2 NET1 NEU3 NFAT5 NFE2L3 NFKBIL1 NGEF NHP2 NIBAN2 NIP7 NIPA1 NIPBL NKD2 NKX2-5 NMT1 NMT2 NOB1 NOC2L NOG NOL4L NOP10 NOP16 NOVA2 NPAS2 NPM1 NR2F1 NR2F2 NR3C1 NRAS NRBF2 NRIP1 NRIP3 NRROS NSA2 NSD1 NSMF NSUN5 NT5E NUAK2 NUCB2 NUCKS1 NUCLEOLIN NUDT11 NUDT21 OASL OAZ2 OCIAD1 OCIAD2 OCRL ODF2 OGDH OGFR OGT ORAI2 OSBPL1A OSBPL3 OSMR OST4 OXCT1 OXTR P2RX5 P4HA1 P4HA2 PACS1 PALLD PALM3 PAPSS2 PARM1 PARP1 PATL1 PAX8 PAXX PCDH1 PCLO PCNX2 PCYOX1 PDE4A PDE8A PDGFC PDHX PDIA3 PDLIM1 PDLIM2 PDLIM5 PDLIM7 PDS5B PDZK1IP1 PELP1 PFDN6 PFN2 PGAP1 PHAX PHC2 PHF10 PHKB PHLDA2 PHLDB2 PHYH PICALM PIEZO1 PIF1 PIK3CB PIK3R1 PIM1 PIP5K1C PITPNM2 PITX1 PKD1L1 PKM PKP2 PKP4 PLAU PLAUR PLEKHA5 PLEKHN1 PLEKHO1 PLPPR2 PNPLA8 PODXL POGLUT3 POLR2C POLR2D POLR2E POMT2 POP1 PORCN POT1 PPA2 PPFIBP2 PPME1 PPP1CA PPP1CB PPP1R14A PPP1R15A PPP2R2C PPP3CA PPP4C PRAF2 PRAG1 PRDX5 PRDX6 PRKCSH PRKD3 PRMT1 PRNP PROSER3 PRP4K PRPF3 PRPF6 PRR7 PRRC2C PRRG4 PSAP PSAT1 PSD3 PSG5 PSG9 PSIP1 PSMA1 PSMC1 PSMC2 PSMD3 PSMD4 PSME2 PSPC1 PSPH PTGES PTGES2 PTMA PTMS PTPN12 PTPRG PTPRJ PTPRU PTPRZ1 PTX3 PURA PWWP2A PXN PYGB QTRT1 RAB13 RAB15 RAB18 RAB27B RAB31 RAB35 RAB6A RAC1 RAD1 RAD50 RAI14 RALB RALGDS RALGPS2 RAN RAP2B RARS1 RASAL2 RASSF3 RASSF8 RBM22 RBM7 RBMS1 RBMS3 RBPMS2 RCAN1 RCN1 RDX RECQL4 REEP4 RERE REXO2 RFC3 RGS20 RGS4 RHPN1 RICTOR RIN1 RIOX1 RNF10 RNF167 RNF182 RNH1 RNPS1 ROBO1 ROBO3 ROR1 RP2 RPL10 RPL13 RPL18A RPL22L1 RPL30 RPL39 RPL4 RPL41 RPL6 RPL7 RPL8 RPS10 RPS13 RPS14 RPS15A RPS18 RPS2 RPS23 RPS25 RPS26 RPS4X RPS7 RPS9 RPUSD3 RRAS RRAS2 RREB1 RTN3 RTN4 RTN4R RWDD2B RYR2 S100A13 S100A2 SACS SATB1 SBDS SC5D SCAMP4 SCARA3 SCD5 SCN8A SCRN1 SDCBP SDCCAG8 SDHC SEC61G SECTM1 SEH1L SELENOT SELENOW SEMA3A SEMA3C SEMA4B SEPTIN10 SEPTIN8 SERF2 SERP1 SERPINB9 SERPINE1 SERPINF1 SF3B5 SF3B6 SFR1 SFRP1 SGK1 SH2B1 SH3BP1 SH3BP5L SH3KBP1 SH3PXD2A SH3TC2 SHH SHOX2 SHROOM1 SIAH1 SINHCAF SIRAL1 SIVA1 SLC20A1 SLC25A3 SLC26A6 SLC30A1 SLC39A10 SLC3A2 SLC41A1 SLC41A3 SLC43A2 SLF1 SLFN5 SLK SMAD5 SMARCA1 SMARCA2 SMARCC2 SMARCD2 SMIM30 SMURF1 SMURF2 SNCG SNRPE SNX18 SNX19 SNX2 SNX27 SNX3 SOCS3 SOCS6 SOX8 SOX9 SP100 SPATS2L SPCS1 SPINT2 SPIRE1 SPOUT1 SPRY1 SPTBN1 SPTSSA SRC SREBF2 SREK1 SRF SRI SRM SRRM1 SRRT SRSF5 SSBP1 SSPN STAMBPL1 STARD3NL STAT3 STC1 STK10 STK17A STK40 STN1 STRA6 STX2 SUPT16H SVIL SWAP70 SYMPK SYNGR2 SYPL1 SYT1 SZRD1 TAF1 TAF10 TAF1D TAGLN2 TBC1D2 TCEA1 TCERG1 TCOF1 TEAD1 TERF2 TERF2IP TFAP2A TGFBR3 TGM2 THG1L THSD4 TIMM13 TIMP1 TIPE1 TKT TLE2 TLR6 TM4SF1 TM4SF18 TM7SF2 TM7SF3 TMED9 TMEM106C TMEM107 TMEM123 TMEM14C TMEM161A TMEM161B TMEM170A TMEM177 TMEM203 TMEM205 TMEM230 TMEM248 TMEM258 TMEM259 TMEM41B TMEM50B TMEM59 TMEM9 TMSB10 TMSB4X TMTC2 TNFRSF10B TNFRSF10D TNFRSF1B TNNT1 TNPO2 TNRC18 TOMM7 TOP2A TOR3A TPM1 TPM2 TPP1 TPR TPRG1 TRAFD1 TRAK1 TRAM2 TRIM11 TRIM21 TRIO TRIOBP TRIP12 TRMT112 TRPC4AP TSC22D1 TSEN54 TSG101 TSPAN1 TSPAN9 TTC28 TTK TUBA1A TUBB2B TWF2 TWSG1 TXNDC16 TYRO3 UACA UAP1 UBAP2L UBC UBE2E3 UBE2H UHRF2 ULBP1 UNC45A USP21 USP25 USP47 USP48 VAMP5 VAMP8 VASP VCL VEZT VGF VIM VPS29 VPS35 VSIR WARS1 WBP4 WDR11 WDR43 WDR45 WDR54 WLS WNK1 WWC1 WWTR1 XBP1 XPNPEP1 XRCC1 XRN2 ZBTB18 ZBTB35 ZC3H13 ZC3H15 ZDHHC14 ZDHHC5 ZDHHC7 ZFAND3 ZMAT2 ZNF260 ZNF274 ZNF426 ZNF428 ZNF467 ZNF528 ZNF618 ZNF692 ZNF703 ZNF706 ZNF761 ZNF827 ZNF865 ZYX
Column: 12885_2023_11645_MOESM1_ESM.xlsx-Sheet1-Supplementary_Table_1_DESeq2_output_of_1_259_DEG_padj_0_1_for_MP2_HDAC1_OE_vs_MP2_NTC
Caption: Supplementary Table 1: DESeq2 output of 1,259 DEG (padj < 0.1) for MP2_HDAC1_OE vs. MP2_NTC

Genes (1185): AARS1 ABCA10 ABCA3 ABCA5 ABCA8 ABCF1 ABHD4 ACAA2 ACAT1 ACTB ADA ADAM15 ADAM9 ADAMTS4 ADD3 ADGRE5 ADGRL3 ADISSP ADM AFAP1 AFAP1L2 AGAP3 AGGF1 AGO1 AGTRAP AHNAK AHR AHSA1 AK5 AK6 AKAP12 AKAP13 AKIP1 AKR1B1 AKT1 ALAS1 ALDH1B1 ALDH3A2 ALKBH8 ALYREF AMFR AMMECR1 AMOTL1 AMOTL2 ANKRD11 ANKRD12 ANKRD18B ANO1 ANP32E ANXA1 ANXA2 ANXA4 ANXA6 ANXA7 AP1S1 AP2S1 APH1A APLP2 APOLD1 APP ARAP3 ARCN1 ARF4 ARF6 ARHGAP21 ARHGAP26 ARHGAP5 ARHGEF11 ARHGEF12 ARHGEF2 ARIH2 ARL1 ARL2 ARL4C ARMCX5 ARPC1A ARPC1B ARRB2 ARRDC3 ARSA ASNS ASPH ATF3 ATG12 ATG13 ATL3 ATP13A3 ATP1B1 ATP2C1 ATP5ME ATP5MK ATP5PD ATP6V0E2 ATP6V1E1 ATP6V1H ATRAID ATXN2L AURKA AXL B4GALT3 B4GALT6 BACH1 BAG2 BARX2 BAX BBS2 BCAR1 BCAS4 BCKDHB BCL2L13 BCLAF1 BDP1 BFSP1 BHLHE40 BHLHE41 BIN1 BIRC2 BLM BMPR1A BRCA2 BRD8 BRD9 BRI3 BSG BTBD10 BTF3 BTN2A2 C11orf58 C12orf75 C19orf25 C19orf53 C1QBP C5orf15 CA11 CACNG6 CALB2 CAMK2D CAMLG CAPG CAPN1 CAPN2 CAPRIN2 CARD16 CARD6 CARMIL1 CASP4 CASP8 CAV1 CAV2 CBFB CCDC112 CCDC136 CCDC14 CCDC15 CCDC68 CCDC71L CCDC88A CCDC90B CCNB1 CCP110 CCT3 CCT5 CCT8 CD109 CD276 CD44 CD9 CDC42EP3 CDK11B CDK17 CDK6 CDKN1A CEBPD CEBPZOS CENPF CEP78 CFAP68 CFL2 CGAS CHAF1A CHD1 CHD4 CHD5 CHD7 CHD9 CHEK1 CHEK2 CHST7 CIAO2B CITED2 CKAP2 CLCN3 CLCN5 CLDN1 CLEC2B CLIC4 CLIP1 CLNS1A CLPTM1 CLSTN1 CLTB CMBL CMIP CMTM6 CMTR2 CNBP CNOT7 COG5 COL13A1 COL1A2 COL27A1 COL6A3 COLGALT2 COMMD2 COMT COPB1 COPRS COPS7A CORO1B CORO2B COTL1 COX7C COXFA4L3 CPAP CPEB4 CPT1A CREB3L2 CREB5 CRIP2 CRISPLD2 CRLF1 CRTAP CSF1 CSF3 CSTB CSTF3 CTBS CTCF CTF1 CTH CTNNBIP1 CTNNBL1 CTNND1 CTSA CTSD CTSH CTSZ CTTN CTXN1 CWC27 CXADR CXCL1 CXCL2 CXCL5 CXCL8 CYB561 CYB5B CYP1B1 DBN1 DDAH1 DDIT3 DDR2 DDX19A DDX46 DDX60L DELE1 DENND5A DENND5B DEPDC1B DEPP1 DERA DHCR7 DHFR DHRS3 DHX29 DIAPH3 DKC1 DLG1 DNAJA2 DNAJA4 DNAJB6 DNAJB9 DNAJC18 DNAJC7 DNMBP DNTTIP1 DOCK11 DOHH DOP1B DPF2 DPY19L1 DPY30 DPYD DPYSL5 DROSHA DSTN DTL DUSP1 DUSP3 DUSP5 DUSP7 DYNC2I1 DZIP3 E2F4 ECE1 ECM1 EEA1 EED EEF1A2 EEF1D EFNA5 EGFR EHD1 EHF EHMT2 EI24 EIF2AK2 EIF2S3 EIF3F EIF3M EIF4A2 EIF4A3 EIF4E EIF4G2 EIF4H EIF5A EIF5AL1 ELF3 ELF4 ELK3 ELOVL1 ELOVL6 EML1 EML4 EMP1 ENTPD6 EOMES EPB41L1 EPHA2 EPS15 EPS8 ERCC1 ERF ERI1 ERP44 ESYT2 ETNK1 ETS1 EXOC3 F2R FADS1 FADS2 FAM114A1 FAM13B FAM171A1 FAM53C FAM89B FARSA FAT1 FBL FBLIM1 FCHSD2 FERMT1 FEZ1 FEZ2 FGD6 FGF2 FGFR1 FGFR1OP2 FHL1 FKBP10 FKBP14 FLNA FLNB FNBP1L FNDC5 FOSL1 FOSL2 FOXC1 FOXK2 FOXN3 FOXRED2 FRMD6 FRMD8 FSCN1 FSD1 FYRD1 FYTTD1 FZD4 G3BP1 GABARAPL2 GABRD GALNT6 GARS1 GAS1 GASK1B GATAD2B GBE1 GBX2 GDF11 GEMIN5 GET1 GET3 GFUS GIT1 GLTP GNA12 GNAS GNB2 GNE GNG5 GOLGA2 GOLGA3 GOLT1B GPAT3 GPATCH4 GPC1 GPI GPRC5C GRAMD1B GRINA GRIP2 GSAP GSN GTPBP2 GYG1 H1-4 H2AC14 H2BC7 H4C3 H4C8 HACD1 HBEGF HCN1 HDAC1 HDAC10 HDAC3 HDAC9 HERC5 HERPUD1 HERPUD2 HES1 HEXB HIPK3 HK1 HK2 HKDC1 HMGCR HMGN1 HMGXB3 HMMR HMOX1 HNRNPA0 HNRNPA1 HNRNPAB HOXB2 HOXB7 HOXB8 HOXB9 HPCAL1 HPS5 HSD17B7 HSD3B7 HSPA4 HSPA4L HSPA8 HSPB1 HSPH1 HTATIP2 IARS1 IBTK ID1 IDH1 IDH3B IFI16 IFIT3 IFITM2 IFNGR2 IFT22 IFT46 IFT57 IGF2BP2 IGF2BP3 IGFBP2 IGSF3 IK IKBIP IL11RA IL13RA1 IL1R1 IL1RAPL1 ILF3 INAFM2 INF2 INPP4B INSIG1 INTS1 IPO9 IQCB1 IQCE IQGAP1 IQGAP2 IQGAP3 IRF2BP2 IRX3 ISCU ISOC2 IST1 ITFG1 ITGA6 ITGB1 ITGB4 ITPRIP JAG1 JAG2 JMJD1C JUN KANK4 KAZN KCNK6 KCNMA1 KDELR1 KIF15 KIF22 KIF2A KIF3A KIFC3 KLF16 KLF2 KLF3 KLF6 KLHL15 KLK6 KLK7 KNOP1 KRAS KRCC1 KRT18 KRT8 KRT80 KTN1 LACTB2 LAMB1 LAMTOR1 LARP6 LARP7 LDB1 LDLR LGALS3 LHX1 LIFR LIG1 LIMA1 LIPA LMAN2 LMF2 LMNA LMNTD1 LONRF2 LPCAT1 LPIN1 LPXN LRFN1 LRP12 LRP8 LRPAP1 LRRC47 LTA4H LTB4R LTBP2 LY6E MACF1 MACROD1 MACROH2A1 MAD2L2 MAGED1 MAGOH MAP1A MAP1LC3B MAP2K1 MAP2K7 MAP7D3 MAPRE1 MAPRE2 MCM3 MCTP1 MED12L MED13L MED19 MED4 MEGF8 MEIS2 MEIS3 MELTF METRN METTL15 MEX3A MGST3 MICALL1 MICOS13 MIMS1 MITF MLXIPL MMP1 MOK MPC1 MPHOSPH8 MRFAP1L1 MRPL17 MRPL24 MRPL32 MRPL49 MRPL55 MRPL9 MRPS10 MRPS15 MRPS26 MRPS27 MRPS31 MSANTD4 MSH2 MSH3 MSH6 MSRB3 MT-ATP8 MT-CO2 MT-ND2 MT1A MT1E MT1M MT1X MT2A MTHFD2L MTIF3 MTMR2 MTREX MVP MYADM MYEOV MYL12A MYL12B MYL9 MYO1E MYPN N4BP1 NAT14 NAV3 NCAPH NCDN NCEH1 NCKAP1 NCSTN NDRG4 NDUFA10 NDUFA12 NDUFA13 NDUFB3 NDUFB7 NDUFS2 NDUFS6 NECTIN3 NEDD8 NEK2 NET1 NEU3 NFAT5 NFE2L3 NFKBIL1 NGEF NHP2 NIBAN2 NIP7 NIPA1 NIPBL NKD2 NKX2-5 NMT1 NMT2 NOB1 NOC2L NOG NOL4L NOP10 NOP16 NOVA2 NPAS2 NPM1 NR2F1 NR2F2 NR3C1 NRAS NRBF2 NRIP1 NRIP3 NRROS NSA2 NSD1 NSMF NSUN5 NT5E NUAK2 NUCB2 NUCKS1 NUCLEOLIN NUDT11 NUDT21 OASL OAZ2 OCIAD1 OCIAD2 OCRL ODF2 OGDH OGFR OGT ORAI2 OSBPL1A OSBPL3 OSMR OST4 OXCT1 OXTR P2RX5 P4HA1 P4HA2 PACS1 PALLD PALM3 PAPSS2 PARM1 PARP1 PATL1 PAX8 PAXX PCDH1 PCLO PCNX2 PCYOX1 PDE4A PDE8A PDGFC PDHX PDIA3 PDLIM1 PDLIM2 PDLIM5 PDLIM7 PDS5B PDZK1IP1 PELP1 PFDN6 PFN2 PGAP1 PHAX PHC2 PHF10 PHKB PHLDA2 PHLDB2 PHYH PICALM PIEZO1 PIF1 PIK3CB PIK3R1 PIM1 PIP5K1C PITPNM2 PITX1 PKD1L1 PKM PKP2 PKP4 PLAU PLAUR PLEKHA5 PLEKHN1 PLEKHO1 PLPPR2 PNPLA8 PODXL POGLUT3 POLR2C POLR2D POLR2E POMT2 POP1 PORCN POT1 PPA2 PPFIBP2 PPME1 PPP1CA PPP1CB PPP1R14A PPP1R15A PPP2R2C PPP3CA PPP4C PRAF2 PRAG1 PRDX5 PRDX6 PRKCSH PRKD3 PRMT1 PRNP PROSER3 PRP4K PRPF3 PRPF6 PRR7 PRRC2C PRRG4 PSAP PSAT1 PSD3 PSG5 PSG9 PSIP1 PSMA1 PSMC1 PSMC2 PSMD3 PSMD4 PSME2 PSPC1 PSPH PTGES PTGES2 PTMA PTMS PTPN12 PTPRG PTPRJ PTPRU PTPRZ1 PTX3 PURA PWWP2A PXN PYGB QTRT1 RAB13 RAB15 RAB18 RAB27B RAB31 RAB35 RAB6A RAC1 RAD1 RAD50 RAI14 RALB RALGDS RALGPS2 RAN RAP2B RARS1 RASAL2 RASSF3 RASSF8 RBM22 RBM7 RBMS1 RBMS3 RBPMS2 RCAN1 RCN1 RDX RECQL4 REEP4 RERE REXO2 RFC3 RGS20 RGS4 RHPN1 RICTOR RIN1 RIOX1 RNF10 RNF167 RNF182 RNH1 RNPS1 ROBO1 ROBO3 ROR1 RP2 RPL10 RPL13 RPL18A RPL22L1 RPL30 RPL39 RPL4 RPL41 RPL6 RPL7 RPL8 RPS10 RPS13 RPS14 RPS15A RPS18 RPS2 RPS23 RPS25 RPS26 RPS4X RPS7 RPS9 RPUSD3 RRAS RRAS2 RREB1 RTN3 RTN4 RTN4R RWDD2B RYR2 S100A13 S100A2 SACS SATB1 SBDS SC5D SCAMP4 SCARA3 SCD5 SCN8A SCRN1 SDCBP SDCCAG8 SDHC SEC61G SECTM1 SEH1L SELENOT SELENOW SEMA3A SEMA3C SEMA4B SEPTIN10 SEPTIN8 SERF2 SERP1 SERPINB9 SERPINE1 SERPINF1 SF3B5 SF3B6 SFR1 SFRP1 SGK1 SH2B1 SH3BP1 SH3BP5L SH3KBP1 SH3PXD2A SH3TC2 SHH SHOX2 SHROOM1 SIAH1 SINHCAF SIRAL1 SIVA1 SLC20A1 SLC25A3 SLC26A6 SLC30A1 SLC39A10 SLC3A2 SLC41A1 SLC41A3 SLC43A2 SLF1 SLFN5 SLK SMAD5 SMARCA1 SMARCA2 SMARCC2 SMARCD2 SMIM30 SMURF1 SMURF2 SNCG SNRPE SNX18 SNX19 SNX2 SNX27 SNX3 SOCS3 SOCS6 SOD2 SOX8 SOX9 SP100 SPATS2L SPCS1 SPINT2 SPIRE1 SPOUT1 SPRY1 SPTBN1 SPTSSA SRC SREBF2 SREK1 SRF SRI SRM SRRM1 SRRT SRSF5 SSBP1 SSPN STAMBPL1 STARD3NL STAT3 STC1 STK10 STK17A STK40 STN1 STRA6 STX2 SUPT16H SVIL SWAP70 SYMPK SYNGR2 SYPL1 SYT1 SZRD1 TAF1 TAF10 TAF1D TAGLN2 TBC1D2 TCEA1 TCERG1 TCOF1 TEAD1 TERF2 TERF2IP TFAP2A TGFBR3 TGM2 THG1L THSD4 TIMM13 TIMP1 TIPE1 TKT TLE2 TLR6 TM4SF1 TM4SF18 TM7SF2 TM7SF3 TMED9 TMEM106C TMEM107 TMEM123 TMEM14C TMEM161A TMEM161B TMEM170A TMEM177 TMEM203 TMEM205 TMEM230 TMEM248 TMEM258 TMEM259 TMEM41B TMEM50B TMEM59 TMEM9 TMSB10 TMSB4X TMTC2 TNFRSF10B TNFRSF10D TNFRSF1B TNNT1 TNPO2 TNRC18 TOMM7 TOP2A TOR3A TPM1 TPM2 TPP1 TPR TPRG1 TRAFD1 TRAK1 TRAM2 TRIM11 TRIM21 TRIO TRIOBP TRIP12 TRMT112 TRPC4AP TSC22D1 TSEN54 TSG101 TSPAN1 TSPAN9 TTC28 TTK TUBA1A TUBB2B TWF2 TWSG1 TXNDC16 TYRO3 UACA UAP1 UBAP2L UBC UBE2E3 UBE2H UHRF2 ULBP1 UNC45A USP21 USP25 USP47 USP48 VAMP5 VAMP8 VASP VCL VEZT VGF VIM VPS29 VPS35 VSIR WARS1 WBP4 WDR11 WDR43 WDR45 WDR54 WLS WNK1 WWC1 WWTR1 XBP1 XPNPEP1 XRCC1 XRN2 ZBTB18 ZBTB35 ZC3H13 ZC3H15 ZDHHC14 ZDHHC5 ZDHHC7 ZFAND3 ZMAT2 ZNF260 ZNF274 ZNF426 ZNF428 ZNF467 ZNF528 ZNF618 ZNF692 ZNF703 ZNF706 ZNF761 ZNF827 ZNF865 ZYX
Column: 12885_2023_11645_MOESM1_ESM.xlsx-Sheet1-Unnamed_7
Caption: Supplementary Table 1: DESeq2 output of 1,259 DEG (padj < 0.1) for MP2_HDAC1_OE vs. MP2_NTC

Genes (595): ABCA10 ABCA3 ABCA5 ABCF1 ACAT1 ACTB ADD3 ADM AFAP1L2 AGAP3 AGTRAP AHNAK AHR AK5 AKAP12 AKT1 ALAS1 ALDH1B1 ALDH3A2 AMOTL2 ANKRD11 ANKRD12 ANO1 ANXA1 ANXA2 AP2S1 APOLD1 APP ARF6 ARHGAP21 ARHGAP26 ARHGAP5 ARHGEF11 ARHGEF12 ARHGEF2 ARIH2 ARL1 ARL4C ARPC1B ARSA ASNS ATF3 ATL3 ATP13A3 ATP1B1 ATP2C1 ATP6V1H ATXN2L AXL B4GALT6 BARX2 BCAR1 BCAS4 BCKDHB BCL2L13 BDP1 BFSP1 BHLHE40 BHLHE41 BIN1 BIRC2 BRI3 BTF3 C19orf53 C1QBP CA11 CACNG6 CALB2 CAMK2D CAPG CAPN2 CASP4 CASP8 CAV1 CBFB CCDC136 CCDC15 CCDC68 CCDC88A CCDC90B CD9 CDC42EP3 CDK11B CDK17 CDK6 CDKN1A CEBPD CEP78 CFAP68 CHD5 CHD7 CHD9 CHEK1 CHEK2 CHST7 CITED2 CKAP2 CLCN3 CLCN5 CLIC4 CLIP1 CLNS1A CLTB CMBL CMIP CMTM6 COL1A2 COMMD2 COMT CORO2B COTL1 COX7C COXFA4L3 CPAP CPEB4 CPT1A CREB3L2 CREB5 CRISPLD2 CRLF1 CRTAP CSTB CTBS CTCF CTH CTNNBIP1 CTNND1 CTSD CTSZ CTTN CTXN1 CXADR CXCL2 CXCL5 CYB561 CYB5B DBN1 DDAH1 DDR2 DEPDC1B DERA DHCR7 DLG1 DNAJA2 DNAJA4 DNAJB6 DNAJC18 DNMBP DOCK11 DPF2 DPY30 DPYD DSTN DUSP3 DUSP5 DUSP7 ECE1 EEA1 EFNA5 EHD1 EHF EI24 EIF2AK2 EIF3M EIF4A2 EIF4A3 EIF4H EIF5AL1 ELF4 ELK3 EMP1 ENTPD6 EOMES EPB41L1 EPS15 ERCC1 ERI1 F2R FADS2 FAM114A1 FAM53C FAM89B FAT1 FBLIM1 FCHSD2 FERMT1 FEZ2 FGF2 FGFR1 FGFR1OP2 FKBP14 FLNA FLNB FNBP1L FOXC1 FOXK2 FOXN3 FRMD6 FRMD8 FSCN1 FSD1 FYRD1 FYTTD1 GABARAPL2 GABRD GALNT6 GAS1 GBE1 GBX2 GEMIN5 GNA12 GNAS GNE GOLGA3 GPC1 GPRC5C GRINA GSN GYG1 HBEGF HCN1 HDAC1 HDAC9 HERC5 HES1 HEXB HK1 HK2 HKDC1 HMGCR HMGN1 HMOX1 HOXB7 HOXB8 HPCAL1 HSD17B7 HSD3B7 HSPA4 HSPA8 HSPB1 HSPH1 HTATIP2 ID1 IFI16 IFIT3 IFITM2 IFNGR2 IFT46 IFT57 IGF2BP2 IGF2BP3 IGSF3 IL13RA1 IL1R1 INF2 INPP4B INSIG1 INTS1 IQGAP2 IRF2BP2 ISCU ITGB1 ITGB4 ITPRIP JAG1 JMJD1C KANK4 KCNK6 KCNMA1 KDELR1 KIFC3 KLF3 KLF6 KLK7 KRAS KRCC1 KRT8 KRT80 LAMB1 LDB1 LHX1 LIMA1 LIPA LMNA LONRF2 LPCAT1 LPIN1 LPXN LRFN1 LRP12 LRPAP1 LRRC47 LTA4H LTB4R LTBP2 MACF1 MACROD1 MAGED1 MAP1A MAP2K7 MAP7D3 MAPRE1 MAPRE2 MCTP1 MED13L MEGF8 MEIS3 METRN MICALL1 MITF MMP1 MPHOSPH8 MRPL17 MRPL24 MRPL55 MRPS10 MRPS26 MRPS27 MSH6 MSRB3 MT1E MT1M MT2A MTHFD2L MVP MYADM MYL12B MYO1E MYPN N4BP1 NCKAP1 NDRG4 NDUFA10 NDUFB3 NDUFB7 NDUFS6 NET1 NFAT5 NGEF NIP7 NIPA1 NKD2 NMT1 NMT2 NOC2L NOVA2 NPAS2 NR2F2 NR3C1 NRBF2 NSA2 NSD1 NUCB2 NUCKS1 NUCLEOLIN NUDT21 OASL OCIAD1 OCRL OGT ORAI2 OSBPL1A OSBPL3 OST4 OXTR P4HA1 PACS1 PALLD PALM3 PARM1 PATL1 PAX8 PCDH1 PCLO PCYOX1 PDE4A PDE8A PDGFC PDIA3 PDLIM1 PDLIM5 PDLIM7 PDS5B PFN2 PGAP1 PHC2 PHF10 PHKB PHLDA2 PHLDB2 PHYH PIF1 PIK3R1 PIM1 PITPNM2 PITX1 PKD1L1 PKP2 PLAU PLAUR PLEKHA5 PLEKHN1 PNPLA8 PODXL POT1 PPFIBP2 PPP1CA PPP1R15A PPP2R2C PPP3CA PPP4C PRDX5 PRDX6 PRKD3 PRNP PRP4K PRPF3 PRR7 PRRG4 PSAP PSAT1 PSD3 PSIP1 PSMA1 PSMC2 PSMD4 PSPH PTGES2 PTMS PTPN12 PTPRG PWWP2A PXN PYGB QTRT1 RAB18 RAB27B RAB31 RAB35 RAB6A RAC1 RAD1 RAD50 RAI14 RALB RALGPS2 RAN RAP2B RASSF3 RBM22 RBM7 RBMS1 RCAN1 RCN1 RECQL4 RERE REXO2 RGS20 RGS4 RIN1 RNF167 RNF182 ROBO1 ROBO3 RPL10 RPL13 RPL39 RPL41 RPS13 RPS7 RPUSD3 RRAS RREB1 RTN3 RTN4R S100A2 SACS SATB1 SBDS SCAMP4 SCN8A SCRN1 SDCCAG8 SECTM1 SEMA4B SERF2 SERP1 SERPINE1 SERPINF1 SF3B5 SGK1 SH2B1 SH3BP1 SH3PXD2A SIAH1 SLC20A1 SLC25A3 SLC26A6 SLC39A10 SLC3A2 SLC41A3 SLFN5 SLK SMAD5 SMARCA1 SMARCA2 SMARCC2 SMARCD2 SMURF1 SMURF2 SNCG SNX18 SNX19 SNX2 SOCS6 SOX8 SOX9 SP100 SPATS2L SPRY1 SPTBN1 SRC SREBF2 SRF SSPN STAMBPL1 STAT3 STC1 STK17A STRA6 STX2 SVIL SYNGR2 SYPL1 TAF10 TBC1D2 TCEA1 TEAD1 TERF2 TFAP2A TGFBR3 TIPE1 TKT TLE2 TM4SF1 TM4SF18 TM7SF2 TMED9 TMEM106C TMEM107 TMEM177 TMEM41B TMEM50B TMEM9 TMTC2 TNRC18 TPM1 TPRG1 TRAFD1 TRIM21 TRIO TRIOBP TSC22D1 TSPAN9 TTC28 TUBA1A TUBB2B UACA UBE2E3 UBE2H UHRF2 UNC45A USP21 VAMP5 VASP VCL VEZT VIM WBP4 WDR45 WLS WNK1 WWC1 WWTR1 XBP1 XPNPEP1 ZBTB35 ZDHHC14 ZDHHC7 ZNF260 ZNF428 ZNF618 ZNF703 ZNF706 ZNF761
Column: 12885_2023_11645_MOESM4_ESM.xlsx-Sheet1-Supplementary_Table_4_DESeq2_results_of_598_DEG_HDAC1_included_with_increased_HDAC1_binding_and_H3K27ac_acetylation_in_promoter; 12885_2023_11645_MOESM4_ESM.xlsx-Sheet1-Unnamed_7
Caption: Supplementary Table 4: DESeq2 results of 598 DEG (HDAC1 included) with increased HDAC1 binding and H3K27ac acetylation in promoter

Paper: PMC10666341
